Paper: PMC1431524
Source: Rummagene, which extracts columns of genes from supplementary tables. Genes are given as human symbols even where the study used another organism, and not in the table's order.

Column: 1471-2164-7-29.nxml--Gene
Caption: olfactory bulb. A number of genes causing mental retardation, for example MECP2 (OMIM +300005) [**1**]  Identified candidate genes for diseases involving mental retardationknown mental retardation genesSLC6A8MECP2GDINDPFMR2L1CAMnovel candidates for mental retardationATP6AP1HCFC1IDH3GCD99L2FAM11AHCBP6BCAP31IRAK1RPL10PDZK4STK23BGNCETN2
Genes (17): CD99L2 ATP6AP1 TMEM185A L1CAM FUNDC2 BCAP31 SRPK3 IRAK1 IDH3G RPL10 HCFC1 SLC6A8 CETN2 NDP BGN AFF2 MECP2
